Paper: PMC11347658 (part 2 of 2)
Source: Rummagene, which extracts columns of genes from supplementary tables. Genes are given as human symbols even where the study used another organism, and not in the table's order.

Column: 42003_2024_6582_MOESM6_ESM.csv--gene
Genes (311): HINFP FIGLA MEF2B POU6F2 GSX1 SP8 LEF1 ZNF263 MEOX2 HESX1 ETV3 LHX9 HOXB13 PBX3 PAX3 MYCN KLF9 HOXC10 ZNF740 FOXD2 BCL6B NR2F2 TBX19 MEF2C BARX1 SRY GCM1 E2F6 TFE3 TFCP2 SIX2 POU3F1 TCF3 SOX15 ZNF24 ZNF282 TBP MZF1 MNX1 TP73 SPIB KLF14 ZBTB33 GLIS1 FLI1 ZIC1 HOXA2 PDX1 TBX1 MNT LMX1B FEV NFIX E2F3 POU2F1 FOXP1 TFEC ATF4 SP4 HSF1 CEBPA NFIC NHLH1 LBX2 PRRX1 TFAP2B ETS1 MEIS2 MSX1 BHLHE40 HOXD12 KLF16 ISX DUX4 HOXB2 EHF HIC2 GLIS2 KLF5 EMX1 FOXC1 YY2 MITF ZBTB7C FOXA1 TGIF1 TP63 SP1 MEF2D MAFF RHOXF1 LHX2 TFAP2A BHLHE23 FOXF2 VENTX MIXL1 OLIG3 PHOX2A FOXC2 ONECUT3 POU4F3 RORA NEUROD1 CUX2 EGR3 USF1 HOXC11 TFAP2C JDP2 HOXD11 MEIS1 EMX2 TBXT CDX1 NR2C2 HOXC12 NOTO TFDP1 ZIC3 TEAD3 PROP1 TBX5 LIN54 EVX2 VAX2 ELF1 TBR1 EGR1 RARA ELF4 NKX6-1 NFYA TBX20 ATF7 GLI2 JUND STAT3 NFYB SOX4 ZIC4 IRF5 DUXA FOXP3 ETV1 PLAG1 RORB SNAI2 HEY1 POU6F1 BHLHE22 SP3 POU2F2 STAT1 RORC NFKB1 FOXP2 PAX5 NKX3-2 TFEB ASCL1 PKNOX2 FOXK2 IRF1 CTCF ZNF410 HNF4G NKX6-2 HOXA13 ONECUT2 POU3F2 MXI1 TBX2 MEIS3 RAX GSX2 BARHL2 HES7 HOXB3 CEBPE RFX3 POU4F1 TBX4 RFX4 CLOCK YY1 EGR4 RREB1 LHX6 BACH2 ELF3 ETV4 GATA2 UNCX POU5F1 FOSL2 MYC IRF9 TCF4 ELK4 HOXC13 RFX5 RAX2 NKX2-3 MYBL2 ETV5 MLX DMRT3 GLIS3 MYB POU1F1 NR4A2 HSF2 ESR2 ZBTB7B PBX2 ALX3 CREB3L1 HLTF SHOX SOX9 FOXB1 GATA3 FOXK1 HIF1A GBX2 MAFK TEF TCF7L2 RFX2 EOMES MEOX1 FOSL1 NRL XBP1 ID4 FOS SOX8 POU4F2 HEY2 PKNOX1 LBX1 PAX4 TEAD2 CREB3 ERG INSM1 FOXD1 ZNF384 VSX2 MAX EVX1 GATA5 KLF4 NFIL3 ZEB1 VSX1 ONECUT1 PBX1 HLF FOXL1 MLXIPL RBPJ HOXD13 ISL2 POU3F3 ESX1 TBX15 E2F4 HOXA10 ERF CUX1 VAX1 HNF1B GATA6 ESR1 SP2 NR4A1 CREB1 USF2 SOX21 NFE2 MGA RELB BHLHE41 HES5 ELK1 SMAD3 JUN NFKB2 ELK3 NRF1 DBP JUNB EN1 PAX7 LMX1A TBX21 MEF2A DLX6 TCF7L1 THAP1 CDX2 MAFG CENPB CTCFL SCRT1 ZBTB7A ETV6 HNF1A REST

Column: 42003_2024_6582_MOESM7_ESM.csv--gene
Genes (321): FIGLA TEAD3 GLI2 TEAD2 NFIC FOXC1 KLF13 DUX4 CEBPD NR2F2 POU1F1 ZIC4 ERG MEF2A MEF2B SIX2 POU4F2 DLX6 IRF7 SHOX GSX2 RXRG MEOX2 ELK4 PROP1 FOXH1 RFX3 RORB THAP1 DMRT3 VAX1 EGR3 EVX2 ONECUT1 SOX10 PAX3 PAX1 VSX1 VAX2 RFX5 TEF CEBPB CUX2 GATA5 JUN CEBPA NKX3-2 SPI1 FOXI1 HNF1A NOTO TCF7L1 FOXP3 GLIS3 HEY1 ALX3 HES5 ATF4 FLI1 HMBOX1 SOX21 SNAI2 ZSCAN4 HOXA2 TBX2 NKX6-1 BHLHE22 FOXD1 MAFF HOXA13 HES7 ETV2 POU2F1 MAFK OLIG3 LMX1A IRF1 CUX1 FOXA1 HIC2 OLIG2 MEF2C MSX2 BARHL2 ETS1 GSC2 ZEB1 OLIG1 HLTF MYBL2 SRY ID4 LHX2 NFYB NFKB2 RUNX1 FOS NEUROG2 BHLHE41 MAFG VDR MLXIPL HIF1A KLF5 ZNF282 LBX2 BCL6B ELK1 RAX2 HSF4 POU6F1 GATA2 MXI1 PAX9 RARA NR2C2 MYC HSF2 ISX LIN54 HESX1 FOXL1 PAX7 TBX20 MAX ESX1 GSX1 PAX5 TP63 PLAG1 ZIC3 SP2 GLIS2 TCF3 BHLHE40 PBX3 NKX6-2 HOXD13 FOXP2 NR4A2 POU3F1 FOXK2 SP4 POU4F3 DUXA RHOXF1 TFCP2 LEF1 MITF MSX1 ESR2 GLIS1 UNCX TBX4 ETV1 ETV4 ZIC1 TFE3 EGR4 KLF9 PHOX2A ERF NKX2-3 MIXL1 TCF7L2 TBR1 MEOX1 HOXA5 EMX2 E2F6 CDX1 POU3F3 GATA6 USF1 EGR1 TBXT IRF2 FOXG1 JDP2 MEF2D TGIF1 ONECUT3 MNT PAX4 ONECUT2 NFAT5 STAT3 ETV5 LBX1 EN1 SP3 USF2 FOXF2 ASCL1 NFIL3 FOXO6 FOXO4 LHX9 HOXC10 SOX13 NFATC2 CTCFL SOX9 HNF1B CLOCK PRRX1 CREB1 E2F4 CEBPG ZNF410 CREB3 VENTX MEIS3 FEV FOXC2 POU5F1B NR2F1 FOXD2 SIX1 HNF4G HLF VSX2 POU4F1 SOX8 ZBTB7A YY2 E2F3 ZBTB33 RFX4 HEY2 POU3F2 TBX19 ZBTB7B POU3F4 BSX RORC GBX2 ZNF740 CTCF MNX1 CREB3L1 SCRT1 YY1 SOX4 PPARG BARX1 GATA3 IRF9 NRF1 POU2F2 NEUROD2 CENPB GCM1 NFATC1 TFAP2B GCM2 ZNF384 RFX2 ETV3 MYCN EVX1 RELB DBP HOXB3 CDX2 NHLH1 LMX1B NFATC3 TBP STAT1 INSM1 HINFP SOX15 RAX TFAP2C HOXA10 MLX SP1 ESR1 PDX1 TBX5 RXRB FOXK1 HSF1 FOXB1 EN2 SP8 TCF4 IRF3 ZBTB18 KLF16 BHLHE23 POU5F1 GBX1 ELK3 TFAP2A EMX1 E2F8 POU6F2 HOXB13 LHX6 ZNF263 RREB1 MZF1 TFDP1 TP73 TFEB CEBPE ZBTB7C HOXB2 ZNF24 JUND ISL2 REST KLF14 FOXP1 PBX1 KLF4 EGR2 SPIC NFYA

Column: 42003_2024_6582_MOESM13_ESM.csv--gene
Genes (1296): MAN1A2 GATM PTPN9 SF3B1 NCBP3 DNAH12 BCAP29 HAVCR2 AP3S2 TEX9 LURAP1 CLVS1 MACROH2A1 PKHD1 VPS45 BTBD10 ATXN2L ADAMTS20 DCP1A ABCC10 NCKAP5L LRRC9 NSD3 ZNF44 SLC28A1 COBLL1 FAF1 ECE1 INTS9 SELENOO TRIM24 VAMP4 ENTPD4 SLC43A2 PRKAA1 WDR33 KLHL1 IFT88 DZIP1L ORC2 BAZ2A NOL9 ATP13A4 ACOT7 LCORL BCL7B NEO1 SAMTOR PPP4R1 EXTL2 FOS PPP2R5E CEP68 PDCD6IP CTDSPL2 KLHDC10 FAM114A1 EI24 CCNJL LIPH SLC20A2 DNAJC1 ENTREP2 INPP1 C8orf88 TMC2 CEP170 ATXN2 HS2ST1 MS4A5 ACO1 DICER1 OXNAD1 PLEKHH3 ASB2 NCOA6 KCNH7 NEMP2 BCL9 VWC2L RCOR1 C4orf54 PTH2R PCSK6 CARNMT1 AKAP10 NAV3 CCDC144A ZNF37A ETFRF1 ANKDD1B SNX27 TMEM161B PANK2 RALA ABL2 DENND4C COL4A2 CHD8 FZD7 RNF38 PIBF1 LINGO1 RAD23B LRTM1 MYO19 ZNF326 TGFA DNAH2 WDR36 POU2F1 CMTM4 NTRK3 MTF2 NLGN1 CFDP1 NBEAL1 GTF2I VAV1 LMBR1 COA1 ADCY2 RBM26 HK2 RPS19BP1 TDRD5 MTX1 TMEM268 MYH11 MINDY3 ZNF141 FAM120A PFKFB2 FUNDC1 QSER1 TMCC1 SANBR MSS51 HEATR3 COL28A1 NFKB1 OTUD6B COL4A1 MAX COP1 HEPHL1 CCDC13 EFL1 PIP5K1A PLS1 ITIH6 CMC1 SCAP CDC42EP3 UTP11 TTBK2 ATP8A2 BANK1 RYR1 MAP3K7 HNRNPD ACVR1C DNAJA4 SLC2A13 KIF13B H2BC5 PEX11G SYNJ1 HCFC2 FLT3 NDRG3 SNX14 SUDS3 SLC18B1 ATP7A TRAPPC6B UIMC1 IL1R1 KDM1A PTPRO MAP7D2 SLC25A46 DDHD1 PHKG1 PTPRQ NCOA1 RASGEF1B LMBR1L ACOXL ANKFN1 DKK2 ZNF711 TNKS2 FRA10AC1 SGMS1 SHBG EGR1 CS HS3ST4 PLEKHJ1 TEC NHLRC3 PLCG1 PPP6R3 API5 LRRK2 SMARCD1 TOM1 EVA1A CUX2 ZFAND5 USP32 USP24 KCNQ5 RHOB SV2B RIMS1 PGM1 NAA35 TPTE PRKAG2 SULT1C2 DENND2B HDGFL2 SWAP70 VWA8 OXR1 WRNIP1 CRACD SARNP SYT1 DNAH3 VGLL4 TAFA1 ATRX DCDC1 LSS MSMO1 GLI3 RPS18 SBF2 SLC35F2 RAB3GAP2 ZNF776 TRPM7 ATF7IP2 SFXN1 ENKUR MCUR1 EXOC1 KLF4 ULK4 ALOX5 NCK1 GLCE DENND1B GRIN3A CHRM3 DENND3 PALLD PTGER3 RDX VPS9D1 ZNF532 SNX6 RASSF5 NGLY1 BTBD18 IDS MYBL1 TENM1 OTUD1 RALYL PPARGC1A IGF1R PIK3C2A NR0B2 RUBCN TRIM2 BTBD7 RPH3A DPP8 NTN4 PTAR1 TMEM132D ERMP1 EHMT2 RAP1GDS1 CFAP54 DEPDC5 SH3BGR PALS1 TPR PRRG1 FGD6 PPIL2 SLC22A15 OCIAD1 R3HDM1 ADD1 MRPL42 DNAJC18 LUZP1 TUT7 FOXJ3 GPAT3 NT5DC1 SMIM20 KCTD8 CRADD CDC14A RBMS1 NXN MRFAP1 PCDH11Y CP NKAIN2 HTR2C HMGCL KCP MCM3AP DNAJB1 TRAPPC8 DIP2A RNF180 MAP2K4 MTERF4 CCDC82 TOGARAM2 TRMU PCDH11X DYRK3 FRYL TADA2A NRP1 CHCHD3 UBXN4 LITAF BMPR1B OLFM2 DCP2 GATAD2B TANGO2 IL1RAPL2 TASOR2 COG6 CAMSAP2 GINM1 UTRN TBCCD1 SLC24A2 ATP6V1H SAMD4A CEP95 CNTN1 NBPF15 PTK2 KDM2A GRSF1 MYT1L EMSY RANBP17 MDFIC EYA4 MED13 DNER ZHX3 UBN2 RO60 GRAMD1C ATXN10 SUCLA2 AAR2 CNTNAP2 NALCN H1-10 ZNF420 TP63 FUS TCF24 MS4A13 MRPL1 RBFOX3 BIRC6 SSC5D PYGO1 RASEF PPP1R3C CACUL1 S100PBP FBXL17 PITPNB EPOR MAP3K19 SDCCAG8 NUP133 FANCC DNAH17 PFDN2 SCP2 LINGO2 RAI14 NECTIN3 CUBN MTMR3 CFAP20DC PREP CRTC3 AFF2 ABCD3 GAB1 RNF31 SETX RIMS2 TTC7B TRHDE NPNT MBP ZFP36 ABI2 STPG2 PPA2 SREBF2 NLRP7 CPT1A PRR11 GUK1 C9orf85 NUP210L EVI5 RXFP1 PPARA LSM6 SLC4A10 GOT1 SH2B1 MYO18A SENP7 CAPN7 LACTB2 CD96 SRPK1 NCAPD3 PAK5 AXDND1 LYRM4 SSH2 SLC35F3 PROSER1 GLIPR1 TANK USP9Y DCC SPOCK3 CUL1 LCOR BLTP1 IRF2BP2 TULP4 CHMP2B FAR1 NELL1 WASL WDFY3 NAV1 RIC1 NFE2L2 PLEKHA7 MCF2 FAM168A ZDHHC20 MAL CUL3 CACNA1A ERO1A RANBP9 HS6ST2 ZMAT3 PCNX2 SNX4 CBX5 MME TOLLIP UBE2G2 GLB1 NCOR1 CHKA BMPR1A SUGT1 FEM1A HNRNPH2 LMOD2 MON2 SGCE ZMYM4 ANKRD10 MCU ZNF207 MACO1 THOC2 SRSF11 UBE3A BRD10 RIT1 PTP4A1 SSX2IP RANBP3L CCM2 B3GALT5 TMEM217 SCAF4 PRKACB SNX7 CNOT2 ZNF224 ARHGAP12 PCM1 MMP26 KDM2B HYCC1 SLC35E2B SHANK2 FOSL2 SKAP1 MYH9 WDR44 RCAN2 ITGB1BP1 NDRG2 MSRB1 KIAA2012 KIF7 TCAF1 QSOX1 ZDHHC21 NOS1 HEPH RPGRIP1 TACC2 BCOR AIPL1 PCMTD1 INSIG2 CNOT4 ECHDC1 NFAT5 ARMC8 TMC6 RNF214 RCOR3 HIVEP1 ACAD11 SMG7 OPA1 SLF1 TIAL1 ERCC8 IL6R ZMYM2 BTG2 CREB5 DCAF7 PCYT2 ZBTB38 ATPAF1 DPYSL2 RAB6A ROR2 ATAD1 TEX11 AK8 CNTNAP5 PHF21A HK1 GDPD1 PPP5C GMPS GABRB1 USP3 LRP6 H2BC15 GPR158 NCBP1 TRIM33 TMEM59L NELL2 HM13 KCNIP2 PRUNE2 ACTN4 RPAP2 LMX1A ZBTB11 PCBP2 BICC1 SLC2A9 PLEKHA8 ATP10B DIAPH2 ZC3H8 GNPTAB PPME1 SFPQ PPM1A EIF2AK2 VDAC3 STK32B BLM SHOC2 ZNF738 BCLAF3 ITGB1BP2 LRP1B ECI1 PRR16 POFUT3 ERBB2 PTPN4 KRAS VPS13C DNAH8 GFRA2 RASA2 DDI2 CALN1 DDAH1 SLC22A10 CHST9 NACA ANKRD37 ANKRD13D LRATD1 DMKN ASXL2 TTC17 COL11A1 UBTD2 CEP97 VPS33B MTDH FBXL5 CDK13 CAMK4 NFIB TBC1D12 EGLN3 TBCEL PRELID1 TEX14 DNAAF9 CHD9 CDH22 RUNX1 MRPS27 LARP1B SPG11 SLC10A7 RTKN IKZF2 TPP2 DNAJB5 CSMD1 SLC14A2 TNRC6A SLC25A42 DESI2 MYSM1 LMO4 NAA60 CTNNA2 CNN1 MPZL1 DOCK6 PTPRT ADGRV1 VBP1 ALS2 PGM2 DNAJC12 SDK1 GPR108 ZMYND11 VSNL1 CHD6 DHX29 RBBP6 ANO3 TNXB ARHGEF40 AP4E1 RP1 SVIL SIRAL2 TAB2 ANKIB1 CDHR3 MFF SETD5 CAPRIN2 UBXN6 NRG3 AKAP13 FGD1 BLTP3A AP1S2 RNF220 CASD1 LRRC4C FOXN3 MGST2 ISOC1 XPA KCNB2 MYOT LYPLA1 MAP4K5 DMXL1 GFM1 SPTLC2 DMC1 UBC ANKHD1 CCDC66 ACVR2A ZAN TMX4 ENPP1 SNTG1 SLC44A1 MAPK9 SMCHD1 PWWP2A PLCXD3 LAMA1 LMTK2 ARHGEF9 ARHGAP21 PIKFYVE MCM9 GRM7 JUNB ARFIP1 TMX3 COG7 KDM3B DLGAP2 HDAC3 SLC35D1 GGT7 ZNF773 LMNTD1 PRICKLE1 PSMB7 LTA4H XG MTMR12 DNAH9 FZR1 ZNF431 P3H1 RUFY3 MYH13 RSPO2 DYM ZSCAN30 ZDHHC6 LIMD1 DEUP1 ARHGAP32 VWA3A MTHFD1 TMEM41B YY1 MROH1 INTS10 BRWD1 NOTUM TWIST1 GPATCH8 TF ROBO2 GRIK5 UNC13C CNKSR3 ATP10D SACS REV1 TLE2 GPR155 FAM186A BLTP3B OXCT1 FILIP1 N4BP2 CALCOCO1 ANGEL2 ASAP3 NR4A1 IQCB1 TMEM64 EXT2 MTARC2 BARD1 MTX2 MTMR10 FMN2 PES1 PRPF39 XKR9 CAST SCAF11 ABHD12 RAB9B RIC8B KCNH5 NUDT5 PCCA OTOGL PLAAT3 ZNF451 RSPH9 WDR7 CTDSPL FSD1L NKAIN3 MYPN UCHL5 KSR2 AKIRIN2 CASK ZNF19 SPIN1 DUSP1 HERC1 ANAPC15 METTL17 GLDN KIF3A GDAP2 CD46 VTI1A SPMIP2 SLC25A40 CSTB PRCP CFAP251 JUN E2F5 DST DLGAP1 GADD45B YAF2 GPATCH2 CR1L HERC3 CWC27 HDAC7 EPHA6 CBL RFXAP FAM135A MLLT6 DDX46 CGNL1 PSG8 FAM135B SPON1 TOMM70 DTWD1 CTNND2 UVRAG REEP3 PRMT3 NAA11 SORBS1 RASGRF2 USF1 COCH RBM25 AR TRPC5 ITPRID2 SRF SHROOM3 CDC42EP4 CLNK RABGAP1 PUM2 PTPRN2 RGL1 MRTFB ACAP2 CDC42SE2 PSIP1 ATG4C ASIP USP33 ACADM MR1 HPSE2 RESF1 DENND11 PAXBP1 BCL7C HMGN3 XIRP1 RDH5 WDR11 UBAC1 MYO3B DIPK1A COMTD1 LGI1 MOB1B JARID2 FASTKD1 ADSS2 FAM171A1 ASH1L UBE2D4 CEP120 CTH BBX ZNRF3 KTN1 WDR20 TIGAR ZFYVE16 MRPS28 MLXIPL PARP4 BCL2L14 RASA1 PHACTR2 GOLM2 HMGCS1 DOHH UBE2O SESTD1 TMEM140 MYRIP SORCS3 NBN SMAP1 KCNJ5 ATP2C2 MALRD1 PPP3CB SERPINB8 TUSC3 ABCD4 SINHCAF SOS2 USP8 HECTD4 TMEM50B TTC21B CHD4 CTNNBL1 MYO1C ATF3 NPEPPS FBXO9 IRAK2 LTN1 ATP8B1 ABCB7 CA2 SMCR8 DSCAM GPD1L EEPD1 MSANTD2 NEIL2 DRAM2 SLC26A3 COL25A1 RRAGB CAPN12 NUDCD1 MAP3K20 PAPSS1 CAND1 FBN2 RECK CMPK1 SPATS2 OPRM1 CAPRIN1 MRPS31 RYK GPD2 LPGAT1 EAF1 ARNT GPM6A DYNC1I1 PRKD3 PAF1 ZNF235 C2CD3 DNAH6 JMJD1C RGS7 RAB9A ANAPC7 SOCS5 RNF128 SKIC3 ITGA3 GABBR2 VAPA NONO TMEM163 ARHGEF6 RNF14 SLC16A5 MYO9A UBE2E1 CDC73 RFX7 GRIN2A WWP1 TRRAP SHPRH MPPE1 KDM5A MYO10 ARHGEF28 YTHDF3 COPE ZNF609 MCCC2 PLPP5 ZNF804B PRKCI NDST3 VPS54 RAN DCLRE1C PPIE ATE1 CFAP96 HERC2 PKN2 MYBPC1 SEC23A PPEF1 ANGPTL1 ELK4 GABRG3 CNOT10 RB1 ATG5 AUH ITSN1 GPRIN3 EXOC2 SLC30A7 ZNF408 SPAST GABRA3 CELF5 KCNH1 MOSMO PPP2R2B VPS13B TRIP12 CFAP47 RYR3 EPB41L5 SAP130 METTL24 CCN1 ZFYVE9 CPLANE1 AFAP1L1 PPP4R3A STX17 AGK PAOX SLC67A2 HS3ST3B1 XRCC5 USP45 WWP2 NLK PHKB PACSIN1 SPMIP1 NSUN7 PLCH1 OPTN FHAD1 HECTD1 POLA1 PCNX1 ZZEF1 AGPS SETD2 KARS1 DACH2 SCN8A RPRD1A TRIOBP SLC9A9 ARHGEF1 ZMPSTE24 UBA1 ZNF277 GPHN CNTN4 HACE1 KIAA0319L CCDC178 ATCAY TBL2 BRD9 CIAO1 SMURF1 FAM81B CYTH1 RPS6KC1 ZNF445 ZBTB40 PHTF2 RMDN1 RSF1 CFAP61 PIAS2 USP4 ATRN TSEN15 ARFGEF1 CDH3 SCMH1 SHISA6 QRSL1 C12orf75 SLC2A5 AASS NIBAN1 REDIC1 ETNK1 PDLIM3 LRRFIP2 RTN3 AFDN PDPK1 UBE2E3 KIF4A ZFAND3 FNIP2 USP46 PPP1R3A ENAM ORMDL1 CABIN1 ABHD2 MARCHF7 MSL1 RETREG1 ABL1 NAA38 CSNK2A1 AP5M1 STAG1 NUMB YTHDC2 CFAP52 MCF2L2 STARD4 MICU3 UBR2 ACADSB COL1A1 TCERG1L GATC ZNF81 TMEM100 TUBGCP3 SLC30A9 APBA2 MDGA1 NRAP FBXO22 HS3ST3A1 RBM33 CNBD1 ABCB5 FSTL5 DEDD2 RNF168 DNAJC13 DAB1 RELN KATNBL1 PHTF1 DCUN1D2 MTHFD1L PTCHD4 TFB1M STK4 TRNT1 MYO3A ST7L DUSP19 SYNRG MYH10 PLEKHG3 CNTLN MT2A INPP5F ERCC1 TMED2 CALD1 GTF2E2 CHAF1A DENND5A ABT1 MAEA FARP1 NR1D1 CACNA1E SGCZ CPA6 SLC23A2 YIPF4 CHRDL2 PRDM2 SNX24 SLC35B3 NASP SWT1 STC2 JAG1 ZNF143 TMC1 CDS1 MAPKAP1 WWC2 FBXO38 GYG1 CCDC88C CATSPERD GRIK4 KIF13A THSD7B PIM1 DPP6 DOK6 PARP1 AQR COL26A1 INVS NID1 SMURF2 ATF2 AUNIP PSPC1 CHN1 GHRL SRP68 TCF12 BRWD3 CA5A LARS2 ASCC3 DDHD2 STRBP RALGPS2 GABRE KCNIP4 NEDD1 NFATC3 ICE1 CCDC93 SMARCA1 C8orf34 SLAIN2 RAVER2 PLAGL1 LRRIQ1 CFAP58 DPM1 SNED1 CLN8 LRPPRC CLDN12 ZNF430 USP48 PHACTR4 NSD2 SFXN5 CRACR2A CBFA2T2

Column: 42003_2024_6582_MOESM14_ESM.csv--gene
Genes (327): CDC14A NFAM1 TBX20 RPA2 NME3 MT1M SH3TC1 CCDC180 SLC35F1 SLC15A2 KCNIP3 EIF1AX RSRC1 PHLDB3 ATP1B3 FBXO42 ANKH RECQL AP1S2 PKIB USP9X NMD3 SH3BP5 PSG8 LRP1B PCNP DDX3X GALNTL6 ATF4 FGD1 PLA2R1 SLIT3 HYCC1 ETV6 LRRC7 WDFY2 TGIF1 PDCD10 EMP2 SQOR EIF1AY UTY ATP8B4 EIF4EBP1 PKIG ZMAT4 RPGR NQO1 RILPL2 CAB39L ANTXR1 TRPM7 CGNL1 MDC1 HSPB1 STAB1 SLC35F3 CLIC2 SEPTIN6 APBB2 CXorf38 ACVR2A SRC THAP4 CHL1 VWC2L ZC4H2 SLC25A25 ZNF501 SERTAD2 NMNAT2 HEPACAM FLNC KANSL3 SACK1B MBNL3 APOD DNAJC12 AEBP2 PCYT1A DHRSX DEDD2 DCAF8 STS MAP3K20 YARS1 MMGT1 LMAN1L VMP1 NCKAP5 MAL FSIP1 NOTCH2 LRCH1 OFD1 TPTE PDE8B TTLL7 STC2 SMC3 ANKRD1 PCDH11Y KDM5C HTR4 TMEM100 NOS1 MALT1 INTS11 NCALD YTHDF3 PHACTR3 ELMOD2 NHS GNAO1 GOT1 SUSD1 FAM184A ASTN2 TMEM59L CLCN6 DLL1 PIPOX EPHB2 TRMT9B ARHGAP29 ANKRD50 SVOP EMB RNF157 CYP4F12 FEM1B MKLN1 CCDC97 GADD45G YTHDC2 SNX7 CCDC152 STX11 EFCAB5 ELP1 NBN BIRC3 ANXA11 KIAA1671 TXLNG ARSD L3MBTL4 CACHD1 CCNH TBL1Y FLNB GNAL URB1 FAM78B LMOD1 PACSIN2 XRCC4 ASMTL SLC1A3 CEACAM8 RAE1 GPM6B RPUSD4 TMEM70 PAK1 DACT3 SMC1A GRIP1 CNTN4 DOK5 DNAH14 NAA20 HM13 TAFA1 NDUFAF8 ZNF527 MVP HSD11B1 SAYSD1 ZNF552 ENTPD7 NPTX2 IL4R ZNF592 SDK2 USP9Y TXNL4A DYNC1I1 SRA1 GYG2 ZNF331 PLIN5 KALRN POLA1 ERC2 RGS7BP TTC7A EPB41L3 CHM NCOR1 EIF2S3B DGKH SSX2IP DYSF AGAP9 XG DNER TXN2 CHRAC1 LRRC1 CHRM3 ACTA1 PLXNB2 HTRA3 MYT1L TMEM150A OPRM1 TPD52L1 DDX3Y CPNE1 TMEM230 ZNF141 CACNA2D3 TMEM178A MDGA1 DOCK4 PLEKHG1 SCAF4 CAMSAP2 TMEM64 HS6ST3 ESR2 FRMPD1 KCNJ3 SYAP1 FRMD5 ZNF699 SMCHD1 LRRC8D TPTE2 ZFY ARHGAP18 SV2B STX2 KAT6A TNFRSF11B GRIK5 MAGI3 LIMK2 CD99 MIMS1 C1orf105 PARP8 LRIG3 SCAP CD2AP SLC25A37 PI4K2B ZDHHC9 MLLT6 CCNB1IP1 PCDH9 BCO2 ITGA11 CUL1 CABIN1 NLGN4Y NKAIN2 SLC41A2 STAG1 SEL1L3 PABPC1L CPLX3 FLACC1 UBXN4 NLGN4X GEMIN8 FRMPD3 SLC9A5 C4orf54 SAMD12 TAMALIN LRFN5 ZNF727 RDH5 LSAMP ALG13 DIAPH2 BCL2L13 ZFX UCK2 CHRNA7 ZNF98 KDM5D PRKCA MCTP2 PPM1E PRSS23 RIMS2 UBFD1 PUDP CA5B KDM6A STK24 KCNJ5 PRKX FMO5 CEP95 ARRB1 TPM3 NALF2 COL6A6 GJA5 ENOX2 FRAS1 ANKRD7 LARP6 ADAMTSL4 RPS4Y1 ZRSR2 ASIP OSBPL6 DDX43 EIF2S3 SNX32 SPIN1 WNK3
